Paper: PMC6162892
Gene lists read by software from the paper's tables and supplementary files (Rummagene). Names were converted to human gene symbols, whatever the organism studied; row order is not kept.

Column: 12943_2018_894_MOESM2_ESM.docx-0-qPCR_primers
Caption: cross-linked with 1% formaldehyde solution for 10 min at room temperature and quenched with 1**2**  Table S2. The list of primers (DOCX 16 kb)
Genes (14): CCND2 CDH1 CDKN2A CDKN2B CDKN2C E2F5 EZH2 GAPDH HMGA2 KLF2 RUNX3 SP1 STAG2 TLR2
